Gene lists read by software from the paper's tables and supplementary files (Rummagene). Names were converted to human gene symbols, whatever the organism studied; row order is not kept.

Genes (147): ACTL6A, ADAMTS9, AGTPBP1, AKAP7, ALG8, ALX3, ANXA9, ATP8A1, AVIL, AWAT1, AWAT2, BEST1, BFSP1, BIRC3, BLOC1S6, CASK, CDKN2B, CLEC4C, COMTD1, COP1, CSNK1A1, CST5, DDOST, DSTYK, EGLN3, ENC1, ERAL1, FAAH, FBL, FBXO6, FXYD3, GALNT10, GALNT6, GEM, GGA2, GGT5, GSN, GUCY1A2, GULP1, HABP2, HERC2, IBSP, ICAM1, INPP5B, INPP5E, IPMK, ITSN2, KDM1A, KIF17, KIF24, KIF27, KIF3C, KIFC1, KLC1, KLRG1, L1CAM, LCAT, LEFTY1, LEFTY2, LRP3, LRP4, MAGI1, MAP4, MARCKS, MAS1L, MBTPS1, MEGF6, MID2, MS4A5, MSI1, MX2, MYH10, MYO19, MYO3B, NAT8, NCK2, NECTIN2, NOM1, NPHP3, OSBPL1A, OTUB1, PAMR1, PAQR3, PAQR5, PCMT1, PCSK6, PHOSPHO1, PHPT1, PIK3CB, PIK3CG, PIK3R3, PIK3R4, PIK3R5, PLA2G4D, PLS3, PPFIA2, PPFIA3, PPP2CB, PRAF2, PRKAA2, PRPH, PSIP1, PTBP2, PTPN23, QPRT, RAB11B, RAB13, RAB20, RAB34, RAB35, RAB4A, RABEP2, RAD18, RGS12, RGS14, RNF148, RNF26, RNF39, RRAGA, RSPH4A, SDR9C7, SEC23B, SEC23IP, SGPP1, SIGLECL1, SKIC2, SLC27A6, SNTB1, SORBS3, STARD5, SUSD2, TACSTD2, TMED1, TRIM2, TRIM3, TRIM38, TRIM8, TTBK2, UBA7, UBE2C, UBR5, ULK1, USP36, VHLL, VPS29, WDR1, WFDC10A
Column: NIHMS178187-supplement-2.xls-Primary_Hits_Positive_Factors-Unnamed_1

Genes (77): ACSL3, ACTR3, ACTR5, ACTR8, ACTRT2, ADCY5, ADCYAP1, AJAP1, AMD1, ARF4, ARHGDIB, ARIH1, ARPC4, ATF6B, BRD4, CBLB, CCNB3, CCS, CD82, CSRP3, CTNNAL1, DZIP3, EFEMP1, ENTPD6, FBXO11, FLG, FLT4, GGTLC1, GLRX2, HAVCR2, HECTD2, HERC3, INCENP, ITGA6, KLHL1, KLHL12, KLHL2, MASP2, MEGF10, MID1, MKX, MYL6B, MYO5C, NPHS2, PARVA, PIK3C2B, PIK3C3, PKP3, PLA2G3, PLCB1, PLCB2, PLPP3, PRC1, PRKAG2, PRKAR1A, RAB37, RACGAP1, RAP2B, REPS2, RGS3, RND2, RRAGB, RS1, SH3KBP1, SLC31A2, STK38L, SYNM, TEKT3, TNFRSF13B, TYRO3, UBE4A, WFDC12, WWOX, XIAP, ZBTB7A, ZKSCAN4, ZSCAN9
Column: NIHMS178187-supplement-2.xls-Primary_Hits_Negative_Factors-Unnamed_1; NIHMS178187-supplement-3.xls-3_Confirmation_NegativeFactor-Unnamed_1

Genes (481): ABCB11, ABCC9, ABCG5, ACACB, ACP4, ACSL3, ACSL5, ACSS2, ACTC1, ACTG2, ACTL6A, ACTL6B, ACTR5, ACTR8, ACTRT2, ADAM9, ADCY3, ADCY5, ADCYAP1, ADGRL4, ADORA1, ADSL, AFDN, AGTR2, AIMP1, AKT2, ALDH4A1, ALOXE3, ALX3, AMD1, ANAPC11, ANGPTL2, ANGPTL3, ANK2, AOX1, AQP2, AQP5, ARAP1, ARF4, ARHGAP29, ARHGDIG, ARL17A, ARL5A, ARPC3, ARPC4, ASNS, ASS1, ATF6B, ATG4B, ATP1A2, ATP2B3, ATP5F1B, ATP6V0C, ATP6V1E1, AWAT2, BACH1, BCL2L2, BEST1, BHMT2, BLVRA, BMPR2, BRAP, C1D, CACNA2D3, CAMK1G, CAMP, CARD8, CASK, CAVIN3, CBL, CBLB, CBR4, CCIN, CCNB3, CCND2, CCNF, CCNG1, CCNT1, CCS, CD300E, CD38, CD59, CD82, CD8A, CDC42, CDK20, CDK6, CDKN1A, CDX4, CEACAM1, CEBPB, CHKB, CHRNB4, CHST4, CLCA1, CLCN5, CLTA, COP1, COQ5, CORO1A, CORO2A, COX10, CSRP3, CTNNA2, CYP46A1, DCLK2, DDOST, DGAT1, DMD, DPEP2, DUSP16, DUSP6, DYNLL1, DYNLRB1, DZIP3, ECE1, EFEMP1, EGF, EGLN3, EIF5B, ELP1, ENC1, ENTPD5, ENTPD6, EPHA1, EPO, EPOR, EPPK1, EPRS1, ERAS, EREG, ERG, F2, F8, FASTK, FBN2, FBXO11, FBXO44, FBXW7, FCER2, FCRLB, FGL1, FLT4, FN1, FOXD1, FXYD3, GAA, GABARAP, GABARAPL1, GALNT6, GDPD2, GEM, GFAP, GGA2, GGTLC1, GLRX2, GLYCTK, GOLGB1, GPR155, GRIK5, GRIN2D, GRK2, GUCA1A, HACE1, HAND1, HAUS7, HAVCR2, HCFC1, HECTD2, HGFAC, HIPK3, HLCS, HNRNPU, HOMER1, HRH2, HSD3B7, ICAM1, ICAM2, ICAM5, IFNAR1, IFT88, IGF2BP2, IL13RA2, ILF2, IMPDH1, INCENP, IPMK, IRX3, ITCH, ITGA5, ITGA6, ITSN2, JAK1, JUP, KCNA2, KCNAB2, KCND2, KCNE2, KCNG3, KCNK16, KCNK9, KCNMB2, KCNMB3, KIF24, KIF27, KIRREL3, KLC1, KLC2, KLHL1, KLHL2, KLHL20, KRAS, KRT31, KRT33B, KRT34, KRT5, KRT76, LAMTOR3, LAP3, LCP2, LEFTY2, LHX9, LMX1B, LPAR3, LRP4, LTBP1, LY9, MAG, MAP2K4, MAPK8IP2, MAPKAPK3, MARCKS, MARS2, MASP1, MCHR1, MCM2, ME3, MED12L, MED24, MEGF10, MEGF6, MFGE8, MGRN1, MKX, MMD, MMP20, MMP25, MRAS, MSI1, MTF1, MTFMT, MVD, MYH14, MYH3, MYH6, MYH8, MYL5, MYL6, MYL6B, MYO15B, MYO19, MYO3B, MYO5C, MYRIP, NCAM1, NCOA1, NDUFB2, NDUFB5, NDUFS1, NECTIN2, NES, NETO2, NF1, NFKBIE, NHERF1, NKX2-5, NLK, NPR2, NR1D1, NR4A3, NRAP, NRBP2, NUAK1, ODC1, OGFRL1, OPRK1, OSBPL10, OXER1, OXTR, P2RX3, PAICS, PALM2AKAP2, PANK4, PARP1, PBLD, PCMT1, PCSK6, PEX14, PHKG1, PLAU, PLCD4, PLXNC1, PML, POLR2F, POLR2I, PPFIA2, PPFIA3, PPM1E, PPP1CC, PPP1R14B, PPTC7, PRC1, PREPL, PRKAR1A, PRKCD, PRKCE, PSIP1, PSMB10, PSMD14, PSTPIP1, PTBP2, PTDSS1, PTTG1, QPRT, RAB10, RAB11B, RAB13, RAB20, RAB23, RAB24, RAB2B, RAB37, RAB4A, RAB6B, RAB7A, RAB8B, RABEP2, RAD18, RAET1E, RAN, RANBP2, RAP1B, RAP2B, RASL12, RBM25, RDX, RELN, REPS2, RHD, RHEBL1, RHOU, RIT2, RND1, RND2, RNF216, RNF39, RRAD, RRAGA, RRAGB, RRBP1, RS1, RSPH4A, RYK, RYR2, SAFB, SAR1A, SATB2, SCG5, SCNN1A, SCO1, SEC23B, SELE, SEMA3B, SEMA4G, SEMA6B, SENP5, SENP8, SEPTIN1, SEPTIN10, SEPTIN2, SEPTIN4, SEPTIN6, SERPINA1, SERPINE2, SERPINH1, SETMAR, SH3KBP1, SIGLEC1, SIRT5, SKIC2, SLC10A3, SLC12A3, SLC13A3, SLC13A4, SLC16A13, SLC1A7, SLC22A5, SLC25A3, SLC27A6, SLC29A2, SLC2A5, SLC31A2, SLC44A5, SLC4A11, SLC5A3, SLC6A11, SLC6A9, SLC7A9, SMURF2, SNAPIN, SNTG1, SOD1, SOX15, SPINK4, SPOCK1, SPOCK2, SPPL2B, SRSF3, SSC4D, ST3GAL5, STAT2, STK38L, STYX, SUB1, SUPT6H, SYNM, SYNPO2, TAC1, TACSTD2, TARDBP, TBP, TBX3, TCF21, TCF3, TEKT1, TENM2, THBS2, TIRAP, TLL1, TMX4, TNFRSF11B, TNFRSF13B, TNXB, TPM2, TPP2, TPSD1, TPSG1, TRA2A, TRAF3, TRAIP, TRAPPC10, TRIM25, TRIM58, TRIM8, TRPM1, TRPV1, TSPO, TUBAL3, TUBB2B, TXNL1, UBA7, UBE2D4, UBE2L3, UBE2Q2, UBE2T, UBR1, UBR2, UBR5, UCN, ULK1, VAX1, VCAM1, VEGFC, VHLL, VSX2, WFDC12, YAF2, ZBTB7A, ZMIZ1, ZNF292, ZNF506
Column: NIHMS178187-supplement-2.xls-Rejected_Genes-Unnamed_1

Genes (144): ACTL6A, ADAMTS9, AGTPBP1, AKAP7, ALG8, ALX3, ANXA9, ATP8A1, AVIL, AWAT1, AWAT2, BEST1, BFSP1, BIRC3, BLOC1S6, CASK, CDKN2B, CLEC4C, COMTD1, COP1, CSNK1A1, CST5, DDOST, DSTYK, EGLN3, ENC1, ERAL1, FAAH, FBL, FBXO6, FXYD3, GALNT10, GALNT6, GEM, GGA2, GGT5, GSN, GUCY1A2, GULP1, HABP2, HERC2, IBSP, ICAM1, INPP5E, IPMK, ITSN2, KDM1A, KIF17, KIF24, KIF27, KIFC1, KLC1, KLRG1, L1CAM, LCAT, LEFTY1, LEFTY2, LRP3, LRP4, MAGI1, MAP4, MARCKS, MAS1L, MBTPS1, MEGF6, MID2, MS4A5, MSI1, MX2, MYH10, MYO19, MYO3B, NAT8, NCK2, NECTIN2, NOM1, NPHP3, OSBPL1A, OTUB1, PAMR1, PAQR3, PAQR5, PCMT1, PCSK6, PHPT1, PIK3CB, PIK3CG, PIK3R3, PIK3R4, PIK3R5, PLA2G4D, PLS3, PPFIA2, PPFIA3, PPP2CB, PRAF2, PRKAA2, PRPH, PSIP1, PTBP2, PTPN23, QPRT, RAB11B, RAB13, RAB20, RAB34, RAB35, RAB4A, RABEP2, RAD18, RGS12, RGS14, RNF148, RNF26, RNF39, RRAGA, RSPH4A, SDR9C7, SEC23B, SEC23IP, SGPP1, SIGLECL1, SKIC2, SLC27A6, SNTB1, SORBS3, STARD5, SUSD2, TACSTD2, TMED1, TRIM2, TRIM3, TRIM38, TRIM8, TTBK2, UBA7, UBE2C, UBR5, ULK1, USP36, VHLL, VPS29, WDR1, WFDC10A
Column: NIHMS178187-supplement-3.xls-1_Confirmation_PositiveFactor-Unnamed_1

Genes (40): AGTPBP1, AKAP7, ATP8A1, AVIL, AWAT1, BLOC1S6, CDKN2B, COMTD1, FAAH, GSN, GUCY1A2, HABP2, HERC2, INPP5E, KDM1A, KIFC1, LCAT, LRP3, MS4A5, MX2, MYH10, NCK2, OSBPL1A, PAQR3, PAQR5, PIK3CG, PLS3, PRAF2, PRPH, PTPN23, RAB35, RGS14, RNF26, SEC23IP, SGPP1, SORBS3, TRIM3, TTBK2, USP36, WDR1
Column: NIHMS178187-supplement-3.xls-2_PositiveFactor_Hits-Unnamed_1

Genes (13): ACTR3, AJAP1, ARIH1, CTNNAL1, MID1, PARVA, PKP3, PLA2G3, PLPP3, PRKAG2, RACGAP1, RGS3, XIAP
Column: NIHMS178187-supplement-3.xls-4_NegativeFactor_Hits-Unnamed_1; NIHMS178187-supplement-4.xls-3_NegativeFactor_NoSerumStarv-Unnamed_1

Genes (6): ACTR3, ASAP1, GSN, PARVA, PLA2G3, PTPN23
Column: NIHMS178187-supplement-5.xls-siRNA_sequences-Gene_Symbol

Genes (40): AGTPBP1, AKAP7, ATP8A1, AVIL, AWAT1, BLOC1S6, CDKN2B, COMTD1, ERAL1, FAAH, GSN, GUCY1A2, HABP2, HERC2, INPP5E, KDM1A, KIFC1, LCAT, LRP3, MS4A5, MX2, MYH10, NCK2, OSBPL1A, PAQR3, PAQR5, PIK3CG, PLS3, PRAF2, PRPH, RAB35, RGS14, RNF26, SEC23IP, SGPP1, SORBS3, TRIM3, TTBK2, USP36, WDR1
Column: NIHMS178187-supplement-4.xls-1_PositiveFactor_SmoTargeting-Unnamed_1

Genes (6): ACTR3, ARIH1, PARVA, PKP3, PLA2G3, XIAP
Column: NIHMS178187-supplement-4.xls-4_Confirmation_NoSerumStarv-Unnamed_1

Paper: PMC2929961
